Source: Rummagene, which extracts columns of genes from supplementary tables. Genes are given as human symbols even where the study used another organism, and not in the table's order.

Genes (157): AASDHPPT, ABCE1, ACTR2, ADGRL2, AHCTF1, ALCAM, AMD1, APPBP2, ARHGAP21, ARMCX3, ASXL2, ATAD2, ATF4, BCLAF1, BRF2, BTAF1, C2CD5, CAB39, CALD1, CAMSAP2, CCDC6, CD46, CEBPB, CEP55, CERS6, CGGBP1, CHD9, CHORDC1, CMTM6, CPD, CSE1L, CTNNAL1, DCBLD2, DCP2, DCUN1D4, DDI2, DDIT3, DDX18, DDX21, DHX29, DLG4, DLGAP5, DOCK7, DPY19L1, DSE, EDEM2, EHBP1, ELOVL6, EML4, EPRS1, EXO1, FAM20B, FAM241B, FBXO11, FERMT2, FOXN2, FYTTD1, GMFB, GNA13, GOLGA8A, GPBP1, H2AC18, HEATR1, HECTD1, HINT2, HMGCR, HMOX1, HSP90AA1, HSPA4L, HSPH1, IGF2BP3, ISG20, ITGAV, KCTD3, KIF11, KIF23, KLHL42, KNTC1, LARP4, LIN28B, LPCAT3, LPP, LRPPRC, MACF1, MAP2K2, MATR3, MKLN1, MSRB3, MTDH, NAP1L1, NCAPG, NIPA1, NMD3, NOP58, NUCKS1, NUDT21, PAFAH1B1, PAK2, PAPOLA, PCM1, PHIP, PJA2, POLA1, PPP1CB, PPP1R15A, PRKDC, PSME4, PTBP3, PTPN11, PUM2, RAD21, RAP2A, RASA1, RBM12, RBM25, RCOR3, RFX7, RO60, RPS6KB1, SCAMP1, SDAD1, SERBP1, SF3B1, SIX4, SLC30A9, SLC44A1, SLC7A2, SLF2, SMAD5, SMARCA5, SMC4, SMG1, SON, SQSTM1, STAG2, STRN3, SUZ12, TEX19, THOC2, TMEM181, TMPRSS11D, TOP2A, TOP2B, TTC3, UBE3A, UBR5, UBXN4, UPF2, USO1, XPO1, XPO4, ZBED5, ZBTB33, ZFHX4, ZNF146, ZNF770, ZRANB2
Column: pone.0189524.s001.docx-0-Unnamed_1
Caption: that were differentially expressed in the t10,c12 CLA treated A2780 cells (Fig 2A and **S1 Table**)  Microarray data analysis showing differentially expressed genes in control versus t10,c12 CLA treated A2780 cells.(DOCX)  Click here for additional data file

Paper: PMC5764254
